Paper: PMC7642421 (part 1 of 2)
Source: Rummagene, which extracts columns of genes from supplementary tables. Genes are given as human symbols even where the study used another organism, and not in the table's order.

Column: 42003_2020_1359_MOESM5_ESM.xlsx-Figure_7-Unnamed_1
Caption: including flow data, ELISA data and Luminex data can be found in Supplementary Data **2**  Supplementary Data 2
Genes (20): BIRC5, CBX7, CCNB1, CD2, CDKN3, CENPF, CEP55, CREBL2, FOXM1, FUCA1, ITM2B, KLRB1, KLRK1, NME1, NR3C1, SARAF, SATB1, TOP2A, TPX2, TYMS

Column: 42003_2020_1359_MOESM4_ESM.xlsx-DE_analysis-MUCI1-ST_vs_MCSF_FDR_0_01_Abs_Fold_Change_2
Caption: As MUC**1**  Supplementary Data 1
Genes (2090): A2M, A4GALT, ABCA6, ABCA9, ABCC5, ABCC6, ABCG2, ABHD14A, ABHD5, ABHD6, ABI3, ABLIM3, ABRACL, ABTB3, ACACA, ACCS, ACE, ACO1, ACOT7, ACSL1, ACSM5, ACSS2, ACTMAP, ACVR1, ACVR1B, ADAM28, ADAMTS14, ADAMTS15, ADAMTS6, ADAMTSL4, ADAP1, ADAP2, ADAT3, ADCK5, ADGRD1, ADGRE3, ADGRG6, ADHFE1, ADO, ADORA1, ADORA2A, ADORA2B, ADORA3, ADPRM, ADRA2B, ADSS1, ADTRP, AFAP1L1, AFDN, AFF3, AGA, AGO2, AHCYL1, AHRR, AIF1, AIG1, AJM1, AK4, AK8, AKR1B1, AKR1C1, AKT3, ALAD, ALAS1, ALDH1A1, ALDH1A2, ALDH2, ALDH5A1, ALDOC, ALG14, ALK, ALKBH8, ALOX5, ALPK3, ALS2CL, AMDHD1, AMDHD2, AMMECR1, AMZ1, ANGPT4, ANK1, ANKEF1, ANKH, ANKLE1, ANKRD13B, ANKRD22, ANKRD24, ANKRD29, ANKRD35, ANKRD36, ANKRD6, ANLN, ANO5, ANPEP, ANXA1, ANXA6, AOC1, AOC2, AP1B1, AP2A2, AP5S1, APAF1, APBB2, APOBEC3A, APOBR, APOD, APP, APPL2, AQP3, ARF4, ARFGAP3, ARHGAP15, ARHGAP25, ARHGAP26, ARHGAP27, ARHGAP29, ARHGAP4, ARHGAP9, ARHGEF10, ARHGEF16, ARHGEF40, ARHGEF6, ARID3B, ARL4A, ARL4C, ARL4D, ARMC6, ARMC9, ARMCX4, ARMCX5-GPRASP2, ARPIN, ARSA, ARSD, ARVCF, ASAP1, ASAP2, ASGR1, ASGR2, ASIC3, ASPM, ATAD2, ATF5, ATF7IP2, ATP10A, ATP13A3, ATP1A1, ATP1B2, ATP2A1, ATP5F1B, ATP6V1H, ATP7A, ATP8B1, ATP8B4, ATP9A, AURKA, AURKB, AXL, AZIN1, AZU1, B3GLCT, B3GNT7, B3GNT8, BACE1, BACH1, BAG3, BAMBI, BATF, BAZ2A, BBC3, BCAT1, BCL11A, BCL2, BCL2L11, BCL3, BCL6, BCL7A, BCL9L, BCLAF3, BCR, BHLHE40, BHLHE41, BICC1, BICDL1, BIN2, BIRC5, BIRC7, BLNK, BMAL2, BMP1, BMP6, BNC2, BNIP3, BORCS7, BPHL, BPI, BRD3OS, BST1, BTBD19, BTG3, BUB1, BUB1B, BZW2, C10orf105, C11orf21, C12orf57, C1QB, C1QTNF12, C1R, C1RL, C1S, C1orf115, C1orf122, C1orf162, C1orf56, C2, C3orf62, C4orf36, C5AR2, C6orf136, CA12, CABLES1, CABP4, CACNA1G, CACNA2D3, CADM1, CALHM1, CALM2, CAMK1, CAMK1D, CAMLG, CAMP, CAMSAP1, CARD19, CARMIL3, CASD1, CASKIN2, CASP1, CASZ1, CAVIN1, CC2D2A, CCDC102B, CCDC117, CCDC149, CCDC159, CCDC17, CCDC191, CCDC28B, CCDC71, CCDC85C, CCDC88B, CCDC93, CCDC9B, CCL1, CCL18, CCL2, CCL24, CCL28, CCL3, CCL5, CCL8, CCM2L, CCNA2, CCNB1, CCNB1IP1, CCNB2, CCND1, CCNYL1, CCR7, CCSER1, CCT8, CD101, CD163, CD163L1, CD180, CD1A, CD200R1, CD22, CD244, CD274, CD28, CD300A, CD300C, CD300LF, CD302, CD320, CD36, CD4, CD40, CD44, CD52, CD55, CD58, CD72, CD93, CDC14A, CDC20, CDCA2, CDCA5, CDCA8, CDCP1, CDH23, CDK1, CDKN2A, CDKN2B, CDKN2D, CDKN3, CDT1, CDYL2, CEBPB, CEBPE, CECR2, CELF1, CELF2, CELF6, CELSR3, CEMIP, CENPA, CENPF, CENPH, CENPN, CEP131, CEP170B, CEP55, CEP78, CEP85L, CFAP44, CFAP45, CFAP68, CFB, CFD, CFL2, CHEK1, CHIC1, CHMP6, CHN2, CHP1, CHPF, CHPF2, CHRFAM7A, CHRNA6, CHRNE, CHST10, CHST13, CHST3, CHST7, CIAO3, CIDEB, CIITA, CIMAP1B, CIROZ, CISH, CIT, CKAP2L, CKS1B, CKS2, CLCF1, CLCN4, CLDN12, CLDN14, CLEC10A, CLEC1A, CLEC3B, CLEC4D, CLEC4E, CLEC6A, CLIP2, CLK1, CLK4, CLMB, CLMN, CLN6, CLPB, CLSTN1, CLSTN3, CLUH, CMAS, CMBL, CMC2, CMKLR1, CMPK2, CNBP, CNOT12, CNPY4, CNR2, CNTLN, COL11A2, COL1A1, COL22A1, COL23A1, COL24A1, COL7A1, COL9A2, COLEC12, COLGALT2, COLQ, COPS2, COQ10B, CORO1A, COX10, COX5A, COX7B, COXFA4L3, CP, CPAMD8, CPE, CPLANE1, CPNE6, CPNE9, CPVL, CR1, CRACDL, CRACR2B, CREB5, CREM, CRIM1, CRIP2, CROCC, CROCC2, CRY1, CRYBB1, CS, CSF1, CSF3R, CSNK2A1, CSNK2A3, CSPG4, CSRP2, CST6, CSTPP1, CTH, CTNNAL1, CTSD, CTSF, CTSV, CTTN, CTTNBP2, CUEDC1, CUX2, CXCL1, CXCL10, CXCL12, CXCL3, CXCL5, CXCL8, CXCL9, CYB561A3, CYB5R2, CYB5R5, CYCS, CYP19A1, CYP1B1, CYP20A1, CYP27B1, CYP3A5, CYP3A7, CYRIA, CYSLTR1, CYTIP, CYTL1, DAB2IP, DAPP1, DBF4, DBNDD1, DCBLD1, DCST2, DCUN1D3, DDI2, DDIAS, DDIT4L, DDX21, DDX43, DDX60L, DEF6, DENND11, DENND2B, DENND5A, DENND6B, DEPDC1, DEPP1, DEPTOR, DESI1, DET1, DGKG, DGKH, DHCR24, DHCR7, DHFR, DHODH, DHPS, DHRS1, DHRS11, DHRS12, DHRS9, DHX57, DIP2C, DIRAS2, DISC1, DLGAP5, DMD, DNAJB2, DNAJB5, DNAJB9, DNAJC18, DNAJC25, DNAJC3, DNAJC5B, DNASE1, DNASE1L3, DNASE2, DNASE2B, DNHD1, DNMBP, DNPH1, DOC2A, DOCK10, DOK2, DOLK, DONSON, DPEP2, DPF3, DPH5, DPH6, DPY19L1, DPYSL3, DRC10, DRC4, DRD4, DTL, DTNA, DTX1, DTX2, DTX3L, DUSP5, DUSP6, DUSP8, DYRK3, DYSF, EAF1, EBP, ECE1, ECSCR, ECSIT, EDN1, EDNRB, EEF1A1, EEF1B2, EEF2, EEIG2, EFL1, EFNA1, EFNA4, EGFL7, EGLN3, EGR2, EHD3, EIF1B, EIF2A, EIF2AK2, EIF3K, EIF3L, EIF3M, EIF5A2, ELL2, ELMO1, ELOVL5, ELOVL6, ELOVL7, EMB, EMP2, ENC1, ENOSF1, ENPP4, ENTHD1, ENTPD1, ENTPD6, ENTPD7, ENTR1, EPB41L1, EPDR1, EPHB2, EPHB6, EPN2, EPOP, EPS8, EPSTI1, EREG, ERRFI1, ERV3-1, ETHE1, ETNK2, ETS2, ETV5, EVI5L, EXO5, EXTL2, EYA3, F13A1, F2RL3, F3, F5, F8, FAAH, FABP3, FABP4, FABP5, FAIM2, FAM117A, FAM124A, FAM131B, FAM135B, FAM13A, FAM13B, FAM228B, FAM81A, FAM89B, FANCC, FANCL, FARP1, FASN, FBL, FBLIM1, FBLN5, FBP1, FBXL16, FBXL17, FBXO10, FBXO24, FBXO32, FCGBP, FCGR2C, FCGRT, FCMR, FCRLB, FDFT1, FDPS, FER, FFAR4, FGD2, FGFRL1, FGGY, FGL2, FH, FHL1, FKBP9, FKRP, FLRT2, FMN1, FN3K, FN3KRP, FNTB, FOLR2, FOSL2, FOXK1, FOXK2, FOXRED2, FPR3, FRMD3, FRMD4B, FRMD6, FRRS1, FUCA1, FXYD2, FYB1, FZD1, FZD2, FZD4, FZD7, G0S2, GADD45A, GADD45G, GALNT1, GALNT10, GALNT14, GALNT4, GALNT6, GAMT, GAN, GAPT, GARNL3, GAS6, GAS7, GATA2, GATA3, GATM, GBP5, GCLC, GCNT1, GCOM1, GCSAM, GDAP1, GDF11, GEM, GFOD1, GFPT1, GFPT2, GGACT, GGTA1, GIMAP1, GIMAP1-GIMAP5, GIMAP4, GIMAP5, GIMAP7, GIMAP8, GIPC3, GIPR, GK, GK3, GLB1L, GLB1L2, GLI3, GLIPR1, GLIS2, GLIS3, GLMP, GNE, GNG2, GNG7, GNGT2, GOLGA2, GOLGA6L4, GOLGA6L9, GOLGA7B, GOLGA8H, GOLM1, GOT1, GPA33, GPAT2, GPAT3, GPCPD1, GPD1, GPLD1, GPNMB, GPR132, GPR146, GPR150, GPR157, GPR160, GPR34, GPR35, GPR82, GPRASP1, GPRC5B, GPRIN1, GPX3, GRAMD1A, GRAMD4, GRAP, GRB10, GREB1, GREM1, GRHL1, GRIN3A, GRIN3B, GRIP1, GRIP2, GRPR, GSDMA, GSG1, GSPT2, GTF2A1, GTF2IRD2B, GUCY1B1, GXYLT1, GXYLT2, GZMB, H1-0, H3C6, H6PD, HABP4, HACD4, HAGHL, HAL, HAMP, HAPLN4, HAUS2, HBEGF, HDGFL3, HEATR3, HEBP2, HECTD2, HELB, HELZ2, HERC6, HES1, HEXA, HEYL, HFE, HGF, HGSNAT, HHEX, HIF1A, HIP1, HIVEP2, HIVEP3, HJURP, HLA-DMA, HLA-DMB, HMGA1, HMGA2, HMGCR, HMGCS1, HMMR, HMOX1, HOMER1, HOPX, HPGDS, HPS1, HPSE, HS3ST1, HS3ST2, HS3ST3A1, HS3ST3B1, HS6ST1, HSD11B1, HSD17B14, HSD17B6, HSD17B7, HSH2D, HSPA2, HTR2B, HTR7, HYI, HYPK, ICAM1, ID2, IDI1, IDNK, IDO1, IFI27, IFI35, IFI44, IFI44L, IFI6, IFIT1, IFIT2, IFIT3, IFIT5, IFITM1, IFITM10, IFITM2, IFITM3, IFNLR1, IFRD1, IFT54, IFT80, IFT81, IGF1, IGF2BP2, IGF2BP3, IGFBP2, IGFBP4, IGFBP6, IGFLR1, IGSF3, IGSF8, IGSF9, IKBIP, IKZF1, IL12RB1, IL15RA, IL16, IL18BP, IL1A, IL1B, IL1R1, IL1R2, IL23A, IL2RA, IL36G, IL36R, IL3RA, IL4I1, IL6, IL7, IL7R, IMPDH2, ING1, INHBA, INKA1, INPP4B, INPP5D, INPP5F, INTS10, INTS9, IPCEF1, IQCE, IQCK, IQCN, IQGAP3, IRAG1, IRAK2, IRAK3, IRF1, IRF6, IRF7, IRF9, IRS1, ISG15, ISG20, ITGA1, ITGA11, ITGA2, ITGA3, ITGA4, ITGA5, ITGA9, ITGAD, ITGB3, ITGB5, ITGB8, ITPA, ITPK1, ITPR1, ITPRIPL1, ITSN1, JAG1, JAKMIP3, JDP2, JHY, JMJD6, JPT1, JRK, KARS1, KAZALD1, KBTBD8, KCMF1, KCNAB3, KCND1, KCNH3, KCNJ14, KCNJ2, KCNJ5, KCNMB4, KCNN4, KCNQ1, KCNQ5, KCP, KDELR3, KDM5B, KEL, KGD4, KIAA0930, KIAA1755, KIF14, KIF15, KIF17, KIF18A, KIF18B, KIF20A, KIF23, KIF26B, KIF2C, KIF4A, KIF5A, KIFBP, KIFC1, KLC4, KLF4, KLF5, KLF9, KLHDC7B, KLHL13, KLHL15, KLHL21, KLHL24, KLHL28, KLHL30, KLHL6, KLK1, KLK10, KLK4, KLRK1, KMT5C, KNL1, KPNA2, KRABD3, KRCC1, KREMEN1, KRT18, KRT7, KRT8, KSR1, L1CAM, LACC1, LAMA1, LAMA5, LAMB3, LAMC1, LAMC2, LAMP3, LDAH, LDHB, LDLRAD3, LDLRAD4, LGMN, LIAS, LIF, LIG3, LILRA2, LILRA5, LILRB2, LILRB4, LILRB5, LIMD1, LIMD2, LIMK2, LIN54, LIN7A, LIPA, LIPN, LLGL2, LMO4, LMTK1, LMTK2, LONRF1, LOXL3, LPAR4, LPAR5, LPAR6, LPCAT4, LPL, LPO, LRCH3, LRG1, LRGUK, LRP12, LRP3, LRRC32, LRRC37A3, LRRC4, LRRC45, LRRC61, LRRC63, LRRC75A, LRRC75B, LRRFIP2, LRRK1, LSMEM1, LSP1, LTA4H, LTBP3, LTBP4, LXN, LY6E, LY86, LY9, LYL1, LYNX1, LYRM4, LYSMD1, LZTS3, MACROH2A2, MAD2L1, MADD, MAF, MAFB, MAFK, MAGED2, MALT1, MAML3, MAMLD1, MAN1A2, MAP10, MAP3K12, MAP3K13, MAP3K21, MAP3K7CL, MAP4K1, MAPK12, MARCKS, MARCO, MARVELD1, MAST4, MBNL3, MBOAT1, MC1R, MCEMP1, MCL1, MCTP2, MCUB, MDH2, MDK, MDM4, ME3, MEAK7, MED22, MEF2C, MEFV, MEGF6, MEIKIN, MELK, MEP1A, MERTK, MEST, MET, METTL18, METTL27, MFSD1, MGAT4A, MICA, MICAL2, MICAL3, MICALL2, MICOS10-NBL1, MID2, MIGA2, MIIP, MILR1, MIOS, MKI67, MLPH, MLXIPL, MME, MMP14, MMP17, MMP19, MMP2, MMP25, MMP9, MOB3A, MOB3B, MPEG1, MPHOSPH6, MPP7, MPV17L2, MPZL3, MRC1, MRC2, MRGPRF, MRNIP, MROH6, MRPL2, MRPL4, MRPS30, MRPS6, MRTFB, MS4A4E, MS4A6A, MSANTD3, MSANTD3-TMEFF1, MSC, MSMO1, MT1G, MT1X, MT2A, MTF1, MTFR2, MTHFD1L, MTHFD2, MTNAP1, MTUS1, MVB12B, MX1, MX2, MXD3, MYC, MYH11, MYL9, MYO10, MYO1A, MYO1B, MYO5A, MYO7A, MYOF, MYZAP, MZT1, N4BP2L1, N4BP3, NABP1, NAF1, NAGK, NAGLU, NAIP, NAPEPLD, NAT1, NAV2, NBL1, NBN, NBPF1, NCAPG, NCAPH, NCF1, NCF4, NCK2, NCOA4, NCOA5, NCOR2, NCS1, NDC80, NDN, NDP, NDRG1, NDRG2, NDRG4, NDUFAF4, NDUFAF5, NDUFB5, NDUFS3, NDUFS7, NDUFS8, NEIL3, NEK11, NEK2, NEURL3, NFATC2, NFE2, NFIL3, NFIX, NFKBIZ, NHS, NIBAN1, NID1, NINJ1, NINJ2, NISCH, NLGN2, NLRP12, NLRP2, NMB, NME1-NME2, NMNAT2, NMRK1, NMRK2, NMT2, NOB1, NOL4L, NOPCHAP1, NOTCH3, NPC1, NPL, NPR1, NR1H3, NR4A2, NR4A3, NR6A1, NRBP2, NREP, NRGN, NRIP3, NRSN2, NRXN2, NSMF, NSUN3, NSUN7, NT5DC2, NT5M, NUDT14, NUDT17, NUDT4, NUDT8, NUF2, NUP35, NUP98, NUPR1, NUSAP1, NUTM2D, NXF3, OAS1, OAS2, OAS3, OASL, ODC1, OGG1, OLFML2A, OLFML2B, OLR1, OR6N1, ORM1, ORM2, OSBPL3, OSGIN1, OSGIN2, OSM, OTOA, OTOF, OTUD1, OTUD7B, OTULINL, OXER1, P2RX1, P2RY11, P2RY6, P2RY8, PABPC3, PAFAH1B3, PALD1, PALLD, PAM, PAM16, PANK4, PANX2, PAPSS2, PAQR5, PAQR6, PAQR7, PARP15, PARP6, PARP8, PARP9, PARVG, PATL2, PAXBP1, PBXIP1, PC, PCCA, PCED1B, PCGF2, PCNX2, PCYOX1L, PDCD1LG2, PDCL3, PDE3B, PDE4B, PDE8B, PDGFB, PDGFRB, PDK2, PDLIM1, PDLIM2, PDLIM4, PDP2, PDPN, PDSS1, PDZD7, PDZRN4, PEAK3, PEDS1, PEDS1-UBE2V1, PER1, PERP, PEX11A, PEX11B, PFDN2, PFKM, PGGHG, PHACTR1, PHF13, PHF24, PHF3, PHLDA1, PHLDA2, PHTF2, PHYKPL, PID1, PIF1, PIGM, PIK3C2B, PIK3IP1, PIM1, PIP5K1B, PITPNM2, PIWIL2, PKD2L1, PKIB, PLA2G15, PLA2G2D, PLA2G7, PLAU, PLCB1, PLCD1, PLCG1, PLD4, PLEKHA5, PLEKHA7, PLEKHF1, PLEKHG2, PLEKHG3, PLEKHG5, PLEKHM3, PLIN5, PLK1, PLK3, PLLP, PLOD1, PLPPR3, PLS3, PLXNA2, PLXNC1, PMEPA1, PMF1, PMFBP1, PMVK, PNMA6A, POGLUT3, POLQ, POLR1E, POLR1G, POLR3D, POLR3H, PON2, PPA1, PPAN-P2RY11, PPARGC1A, PPARGC1B, PPBP, PPFIA4, PPFIBP2, PPIC, PPIP5K1, PPM1E, PPM1L, PPP1R15B, PPP1R17, PPP1R21, PPP1R3G, PPP1R9A, PPP2R2B, PPP3CC, PPTC7, PRAG1, PRDM1, PRDM11, PRDM8, PRDX2, PRELID3A, PRELID3B, PRG2, PRKACB, PRKCA, PRKX, PRMT6, PROCR, PRR5-ARHGAP8, PRR5L, PRR7, PRSS22, PRSS23, PSD, PSD2, PSD3, PSD4, PSEN2, PSMA2, PSPH, PTAFR, PTGES, PTGR1, PTK7, PTPDC1, PTPMT1, PTPN1, PTPN12, PTPN18, PTPRF, PTPRN2, PTPRO, PTTG1, PTX3, PUDP, PUS7, PXT1, PYHIN1, PYROXD2, QPCT, RAB13, RAB21, RAB37, RAB38, RAB39A, RAB3A, RAB3IL1, RAB3IP, RAB40B, RAB42, RAB7B, RAD51B, RAD51D, RAG1, RAI14, RALA, RAMP1, RAP2B, RAPGEF5, RAPH1, RARG, RARRES1, RASAL1, RASD1, RASGEF1A, RASGRF1, RASGRP1, RASGRP2, RASGRP3, RASGRP4, RASL10A, RASL11A, RASL11B, RASL12, RASSF2, RBBP9, RBFOX2, RBM15, RBM44, RBM4B, RBP1, RBP7, RCBTB2, RCSD1, RDX, REC8, RELT, REM2, REPS2, RFLNB, RFTN1, RFX3, RGCC, RGL1, RGL3, RGS1, RGS14, RGS16, RGS18, RGS19, RGS2, RHBDD2, RHBDL1, RHOBTB2, RIGI, RILPL1, RILPL2, RIOK3, RIPK2, RIPK3, RIPOR2, RMC1, RMDN2, RNASE1, RNASE6, RNF125, RNF128, RNF141, RNF144A, RNF170, RNF187, RNF19B, RNF207, RNLS, ROBO3, ROR1, RORA, RPGRIP1, RPH3A, RPL18A, RPL3, RPL9, RPS16, RPS18, RPS6, RPS6KA2, RPS6KA4, RPSA2, RRAD, RRAS, RRAS2, RRM2, RSAD2, RTKN, RTL5, RTN4RL2, RUMY2, RUMY3, RUMY4, S100A8, S100Z, S1PR3, SACK1D, SACK1G, SAE1, SAMD15, SAMD4A, SAMD9, SAMD9L, SAMHD1, SAMSN1, SAP25, SASH1, SASH3, SATB1, SAV1, SBNO2, SC5D, SCAMP4, SCAMP5, SCARF1, SCCPDH, SCG5, SCIN, SCML1, SDC1, SDC2, SDC3, SDC4, SDCBP2, SDHA, SDHD, SDK1, SDS, SDSL, SECTM1, SELENOP, SELL, SEMA3A, SEMA3C, SEMA3G, SEMA4F, SEMA6B, SEMG1, SENP7, SERF1B, SERPINA1, SERPINB2, SERPINB8, SERPINE1, SERPINF1, SERPING1, SFXN4, SFXN5, SGO1, SGPL1, SGSM2, SH2D4A, SH3KBP1, SH3PXD2B, SH3RF3, SHMT1, SHOX2, SHROOM4, SIDT1, SIGLEC1, SIGLEC14, SIGLEC16, SIRPD, SKAP1, SLAMF1, SLC11A1, SLC12A8, SLC16A2, SLC16A7, SLC17A7, SLC18B1, SLC19A1, SLC1A2, SLC20A1, SLC22A23, SLC24A3, SLC25A29, SLC25A3, SLC25A37, SLC25A5, SLC25A6, SLC26A2, SLC28A3, SLC29A4, SLC2A14, SLC2A3, SLC2A5, SLC2A6, SLC2A8, SLC2A9, SLC31A1, SLC35A5, SLC35B4, SLC35F2, SLC35F6, SLC36A1, SLC37A2, SLC38A1, SLC38A10, SLC38A6, SLC38A7, SLC40A1, SLC41A2, SLC44A1, SLC45A3, SLC46A1, SLC46A3, SLC4A11, SLC4A2, SLC5A3, SLC7A11, SLC8A1, SLC9A1, SLC9A5, SLC9A9, SLCO2B1, SLCO4A1, SLCO4C1, SLFN12, SLIT3, SMAD3, SMAD7, SMARCAD1, SMARCD3, SMC4, SMG9, SMIM10, SMOX, SMPD3, SMPDL3A, SMURF1, SNAI1, SNED1, SNRNP48, SNRPA1, SNX10, SNX24, SNX29, SOBP, SOCS1, SOCS2, SOCS3, SOCS7, SOD2, SORBS1, SORL1, SOX4, SPAG5, SPATA12, SPATA7, SPHK1, SPIDR, SPINK1, SPIRE2, SPOCD1, SPOCK1, SPON2, SPR, SPRED3, SPRY1, SPRY2, SPTBN2, SPTBN5, SPTLC3, SQLE, SRC, SRCIN1, SRD5A3, SRGAP1, SRGAP3, SRPRA, SRRM3, SSC5D, SSPN, ST3GAL4, ST8SIA4, STAB1, STAC, STAC3, STAP2, STARD13, STARD8, STAT1, STEAP1B, STEAP3, STIMATE, STIMATE-MUSTN1, STK17A, STK32B, STK32C, STK39, STN1, STOM, STRN3, STUM, STX11, STX1A, STX1B, STX2, SUCLG1, SUCNR1, SULF2, SULT1A1, SULT1A4, SULT1B1, SULT1C2, SUSD1, SUSD6, SYDE2, SYN1, SYNC, SYNE2, SYNE3, SYNGR1, SYNJ2, SYT11, TACSTD2, TAF1D, TAF6L, TAMALIN, TANC2, TBC1D10A, TBC1D10C, TBC1D16, TBC1D24, TBC1D30, TBC1D4, TBC1D8, TBCD, TBCK, TBL1X, TBX19, TBX21, TBX6, TBXAS1, TCAF2, TCF4, TCF7L2, TCN2, TCTA, TDRD9, TDRKH, TEAD2, TEAD3, TESC, TEX261, TFAP2A, TFDP1, TGFB2, TGFBI, TGFBR1, TGFBR2, TGFBR3, TGFBR3L, TGM2, THAP8, THBS1, THBS2, THBS3, THOP1, TICAM2, TICRR, TIFA, TIMP1, TIMP3, TINCR, TIPE2, TJP1, TJP2, TKT, TLE1, TLE6, TLR3, TLR4, TLR5, TLR6, TLR7, TM2D2, TM4SF1, TM4SF19, TMCC3, TMEM106A, TMEM117, TMEM131L, TMEM132A, TMEM144, TMEM150A, TMEM154, TMEM158, TMEM170B, TMEM183A, TMEM236, TMEM26, TMEM266, TMEM268, TMEM37, TMEM38B, TMEM44, TMEM80, TMEM81, TMEM8B, TMEM97, TMIGD3, TMT1A, TMT1B, TNFAIP3, TNFAIP6, TNFRSF10A, TNFRSF10D, TNFRSF11A, TNFRSF18, TNFRSF8, TNFSF10, TNFSF12, TNFSF12-TNFSF13, TNFSF13, TNFSF13B, TNFSF8, TNFSF9, TNIK, TNIP1, TNIP3, TNNT1, TNS3, TOMM20, TOP2A, TOR1B, TOR2A, TP53I3, TP53INP2, TPD52, TPX2, TRABD2A, TRAF2, TRAF3IP2, TRAF4, TRAF5, TRAP1, TREM1, TREM2, TREML1, TREML2, TRHDE, TRIM14, TRIM2, TRIM21, TRIM25, TRIM32, TRIM45, TRIM58, TRIOBP, TRIP10, TROAP, TRPM2, TRPS1, TRPT1, TRPV6, TSC22D1, TSC22D3, TSEN54, TSKU, TSPAN12, TSPAN15, TSPAN3, TSPAN32, TSPAN33, TSPAN4, TSPYL2, TSPYL4, TTC39C, TTK, TTLL4, TUBA4A, TUBA8, TUBB2A, TUBB4A, TXK, TXNDC16, UAP1, UBASH3B, UBE2C, UBE2J1, UBE2S, UBE2T, UBTD2, UCHL1, UCK2, UCP2, UCP3, UFD1, UIMC1, ULK2, ULK3, UNC13A, UNC5B, UNC93B1, UPP1, UQCRH, UQCRHL, USP12, USP18, USP38, USP51, USP54, VANGL1, VAT1L, VCAM1, VDAC2, VDR, VENTX, VIPR1, VPS35L, VPS37C, VPS54, VSIG10L, VSIG4, VWA8, WARS1, WDFY1, WDR17, WDR25, WDR54, WDR62, WDR77, WEE1, WIPF3, WIPI1, WLS, WNK2, WNT11, WNT5A, WWP1, XAF1, XPNPEP2, XYLB, XYLT1, YOD1, YWHAB, ZBED1, ZBED3, ZBTB11, ZBTB42, ZBTB43, ZBTB8A, ZC2HC1A, ZC3H12A, ZC3H12D, ZCCHC7, ZDHHC1, ZDHHC14, ZDHHC2, ZDHHC9, ZFAND3, ZFHX3, ZFP14, ZFP36L2, ZFP41, ZFP92, ZFTA, ZIK1, ZMAT1, ZMYM4, ZNF117, ZNF124, ZNF143, ZNF185, ZNF22, ZNF267, ZNF268, ZNF277, ZNF280B, ZNF285, ZNF316, ZNF33A, ZNF33B, ZNF341, ZNF345, ZNF362, ZNF37A, ZNF395, ZNF418, ZNF428, ZNF449, ZNF469, ZNF470, ZNF480, ZNF501, ZNF512, ZNF512B, ZNF514, ZNF518B, ZNF521, ZNF528, ZNF549, ZNF552, ZNF559, ZNF577, ZNF600, ZNF606, ZNF611, ZNF613, ZNF618, ZNF684, ZNF69, ZNF692, ZNF697, ZNF70, ZNF703, ZNF704, ZNF75A, ZNF75D, ZNF763, ZNF789, ZNF792, ZNF804A, ZNF805, ZNF829, ZNF91, ZSCAN26, ZSWIM4
